Paper: PMC11263024
Gene lists read by software from the paper's tables and supplementary files (Rummagene). Names were converted to human gene symbols, whatever the organism studied; row order is not kept.

Column: Datasheet1.pdf-1-Gene
Genes (8): CACNA1C, CACNA1D, HCN1, HCN2, HCN3, HCN4, KCNJ2, TBP
